Gene lists read by software from the paper's tables and supplementary files (Rummagene). Names were converted to human gene symbols, whatever the organism studied; row order is not kept.

Genes (39): ANGPT1, ANGPT2, BMI1, CREB1, CSF1, CSF2, CXCL10, CXCR4, DHRS3, DPPA3, FGF2, FLT1, GCLC, GCLM, GSR, HGF, IDO1, IDO2, IL6, KDR, LIF, MMP12, MMP2, MMP9, NANOG, PDGFRA, PDGFRB, PLK1, POU5F1, PRDX1, SALL4, SOX2, TCEAL1, TEK, TGFB1, TIE1, TNFAIP6, ZFPM2, ZNF143
Column: CTM2-11-e476-s002.xlsx-Figure_2f-N_1
Caption: shown as fold changes relative to naïve MSCs. Source data are available in Dataset **S1**  Supporting Information  Click here for additional data file

Genes (7): BMI1, DPPA3, NANOG, POU5F1, SALL4, SOX2, TCEAL1
Column: CTM2-11-e476-s002.xlsx-Supplementary_Fig_9a-Unnamed_10
Caption: shown as fold changes relative to naïve MSCs. Source data are available in Dataset **S1**  Supporting Information  Click here for additional data file

Genes (7): CXCR4, FGF2, FLT1, HGF, KDR, PDGFRA, PDGFRB
Column: CTM2-11-e476-s002.xlsx-Supplementary_Fig_9b-Unnamed_10
Caption: shown as fold changes relative to naïve MSCs. Source data are available in Dataset **S1**  Supporting Information  Click here for additional data file

Genes (5): CREB1, GCLC, GCLM, GSR, PRDX1
Column: CTM2-11-e476-s002.xlsx-Supplementary_Fig_9i-Unnamed_9
Caption: shown as fold changes relative to naïve MSCs. Source data are available in Dataset **S1**  Supporting Information  Click here for additional data file

Paper: PMC8255063
